Gene lists read by software from the paper's tables and supplementary files (Rummagene). Names were converted to human gene symbols, whatever the organism studied; row order is not kept.

Genes (33): ABCB4, ATP7B, CAPN1, COL1A1, COL6A6, COL9A2, COMP, CTNS, DDX59, DEAF1, DYNC2H1, FANCA, FRAS1, HLA-DRB1, HYDIN, HYLS1, IFT172, IL36RN, KDM6B, KMT2C, LRP2, LTBP2, NEB, NOTCH1, NOTCH3, PAPSS2, PLOD1, PLOD3, TCOF1, THPO, TMEM67, TTN, WDR19
Column: 12920_2023_1753_MOESM2_ESM.xlsx-Sheet1-Supplementary_Table_S2_Top_10_candidate_mutations_as_revealed_by_WES
Caption: variants for individual fetuses as revealed by ES are listed in Supplementary Material Table S**2**  Additional file 2: Supplementary Table S2. Top 10 candidate mutations as revealed by WES

Genes (17): CEP120, DYNC2H1, DYNC2I1, DYNC2I2, DYNLT2B, IFT140, IFT172, IFT43, IFT80, IFT81, INTU, KIAA0586, KIAA0753, NEK1, TTC21B, WDR19, WDR35
Column: 12920_2023_1753_MOESM1_ESM.docx-0-Phenotype
Caption: thoracic dysplasia (SRTD) with or without polydactyly [4–6]. The phenotype-genotype relationships of SRTD types **1**  Additional file 1: Supplementary Table S1. The phenotype-genotype relationships of short-rib thoracic dysplasia (SRTD) with or without polydactyly types 1-23

Genes (21): CEP120, DYNC2H1, DYNC2I1, DYNC2I2, DYNC2LI1, DYNLT2B, EVC, EVC2, IFT140, IFT172, IFT43, IFT52, IFT80, IFT81, INTU, KIAA0586, KIAA0753, NEK1, TTC21B, WDR19, WDR35
Column: 12920_2023_1753_MOESM1_ESM.docx-0-Gene

Paper: PMC10704717
